Paper: PMC11011404
Gene lists read by software from the paper's tables and supplementary files (Rummagene). Names were converted to human gene symbols, whatever the organism studied; row order is not kept.

Column: ijms-25-03793.nxml-Table_4-Gene_Symbol
Genes (12): BDNF, E2F3, FOXO1, GSK3B, PTEN, RECK, SMAD4, SNAI1, TP53, VEGFA, ZEB1, ZEB2

Column: ijms-25-03793.nxml-Table_5-Gene_Symbol
Genes (12): E2F3, FOXO1, GATA6, GSK3B, IGF1R, MALT1, NUFIP2, PTEN, SNAI1, TP53INP1, XIAP, ZEB1
